Paper: PMC7451746
Source: Rummagene, which extracts columns of genes from supplementary tables. Genes are given as human symbols even where the study used another organism, and not in the table's order.

Column: main.nxml--No_1
Caption: 3 informs for each data about the parameters of the best fitting BP-growth curve, **Table 4**  Asymptotic mass and inflection point based on the best-fit BP-modelS03S04S05S06S07S08S09S10S11S12S13S14S15S16S17S18S19S20S21S22S23S24S25S26S27S28S29S30S31S32
Genes (17): FAU, HTR1E, RPS13, RPS15, RPS16, RPS17, RPS18, RPS19, RPS20, RPS21, RPS23, RPS24, RPS25, RPS26, RPS27, RPS28, RPS29
